Paper: PMC12322256
Gene lists read by software from the paper's tables and supplementary files (Rummagene). Names were converted to human gene symbols, whatever the organism studied; row order is not kept.

Column: PD-45-1151.nxml-TABLE_2-Gene_name
Genes (6): CYBB G6PD GALC GJB2 GLA OCA2
